Source: Rummagene, which extracts columns of genes from supplementary tables. Genes are given as human symbols even where the study used another organism, and not in the table's order.

Genes (6): CCL2, CXCL2, GAPDH, ICAM1, IL1B, IL6
Column: MI2022-5791915.nxml--Target_gene
Caption: of all mRNAs were normalized to GAPDH expression. The primer sequences were listed as **Table 1**  The primers of RT-qPCRTNF-αIL-1βIL-6ICAM-1CCL2CXCL2TGF-βGAPDH

Paper: PMC9236848
